Paper: PMC11537394
Gene lists read by software from the paper's tables and supplementary files (Rummagene). Names were converted to human gene symbols, whatever the organism studied; row order is not kept.

Column: pone.0307667.s001.xlsx-Sheet1-Table_S1_List_of_genes_in_the_turquoise_module
Genes (679): WLS, SSR4, ULBP3, SLC40A1, COX7C, CRADD, MYCBP2, CLPTM1, SDHA, ACTB, NDUFB8, TMEM263, OXA1L, RTCA, CPQ, CA2, FARP1, SETBP1, PRKAR1A, TRIM33, ACAA2, MRPL47, SLC3A1, SHPRH, EBNA1BP2, COX4I1, CWF19L2, CPT2, CADM1, ARMCX5, ATP5F1B, PRRC1, ALAS1, CAB39L, MERTK, P3H2, GBA2, ABHD2, AUP1, SAMD12, PIGO, BHMT2, PPA1, ZNF770, NUMB, TOX3, HUWE1, BLTP2, PLA2G12A, DAB2IP, YTHDC2, RASD1, CBLL1, SLC44A1, SDC1, SELENOP, CASK, RMP64, WASL, AP3B1, NDUFB2, SLC16A7, LMBRD1, PROS1, WDFY3, QDPR, CCSER2, FRK, THUMPD1, ECI2, SF3B1, UBA1, PPM1H, ANAPC13, SOD1, SPATA7, FNBP1L, ECH1, KIAA1191, NBR1, RAB3GAP2, CRNKL1, CNN3, PPARA, GPATCH2, PTPRB, ITGB5, MBTPS1, CXCL14, FCHO2, MMUT, HSPA12A, MIB1, OXCT1, ZHX3, HERC3, TMEM127, ZDHHC6, ZNF217, EEF1A1, TNFRSF21, KCNJ3, ATF6, DGLUCY, ARL2BP, IGF2R, ARHGAP24, NDUFA11, OSBPL3, PMPCB, HSD17B4, EFHD1, IPO8, ITGB8, ADGRL2, WDR1, CALR, NRCAM, HMGCR, BLTP1, SDHB, ACAD8, ATP6V0E1, CTDSPL, USF3, CNDP2, RCAN1, RAB18, SLC33A1, UQCRC2, SPTAN1, HMGCS1, PHB1, HADH, CDKL1, ECHDC1, ENOPH1, GDAP2, CHD1, URGCP, SLC25A13, PSMA5, TNKS, ACO1, GALNT11, FER, CDC42BPA, ZBTB20, UQCRQ, DNAJC15, STRN, MAP3K2, PPP6C, DNAJC25, DSC2, LMO7, CEP350, KLF6, TMEM213, ABLIM1, VCP, NDRG1, LGALS8, DDB1, DBI, PTPN13, PDE4D, PKHD1, PDZD8, GLB1, TMBIM6, ECHS1, ADI1, ASXL2, ATF2, STARD3NL, TOX, FBXW11, PDE8A, FUNDC1, MYSM1, TRIP12, TOP1, GALK2, BCL10, USP9X, PLEKHA7, OCEL1, TFB2M, OAT, SPTBN1, ENG, GFM1, ZNRF3, ABCC4, ENPP4, PLS3, PCBP2, EPHX2, MSMO1, ATRN, L3HYPDH, ADH5, ARHGAP6, ATP6V1C1, ZFAND5, TERF2IP, CPNE3, CLDN2, GRPEL1, CCDC50, TMEM245, RFX7, MTR, TCN2, G6PC3, ETS2, CLPX, PLVAP, ADGRL4, PRDM4, PRCP, FRAS1, BSG, MAML2, ACTN4, RIN2, GAB1, TIMP3, TM7SF3, HIPK2, AK2, EMCN, PCNX1, TRMT5, SRRM2, NINJ1, PSMB4, CCT5, PBLD, MAGEH1, FGFRL1, INTS14, TMEM106B, PUM1, MKLN1, HEATR5B, SUPT7L, DLD, AFF4, LRRC28, PSMB1, SS18, SPEN, AGPAT3, EPG5, PIAS1, CHD2, RCAN2, SEPHS1, THBS1, SETD3, CTNNA1, SCRN1, THSD7A, ALDH2, STRAP, ATOX1, DSG2, CD59, CLCN3, BTBD3, PRDX2, VTA1, ESRRG, MPC1, ATP5PB, SPIN3, CSNK1A1, IL6ST, PUDP, VCAM1, SNX9, PIGH, MPP7, CGNL1, NCOA6, ZFYVE9, ATP6V0A4, SCNN1G, SLC4A7, NFIB, RNF14, TMEM135, MOB1B, HTRA1, AAK1, MYO1E, HSD17B12, ARFGEF2, LRBA, LACTB2, HSPA9, CTSL, SNX10, GSTM3, DAG1, POLR2A, TRIP11, ALDH3A2, EPS8, DYNC2H1, EPB41L5, UBE4A, NT5DC1, APLP2, SLC25A46, ZNF211, SPCS1, HSPD1, PDSS2, BOD1L1, GPATCH2L, MTCH1, RNF141, INTS10, SEC24C, GMFB, ERP27, MCCC1, B4GAT1, AKAP13, ITPR2, C5orf15, TRAK1, MRPL57, SMARCA2, MCCC2, EFCAB14, RTL8B, MTUS1, C5orf24, XRN2, AMY2B, AMFR, CADPS2, SUCLG2, EVA1A, IARS1, TALDO1, FNIP2, NDUFS2, DDX10, RAB11FIP5, OAF, DAB2, NIPBL, PPARGC1A, SNRPB2, CMTM4, ID1, NDFIP1, CD164, LNX2, ALDH9A1, PDHA1, RNF128, DZIP3, SEC23IP, SGMS2, SGCE, PRPS2, PIGT, VPS13B, GRINA, HERPUD1, HIBADH, ACLY, MYH9, SMARCE1, TMEM87A, CTSH, BCAS2, RGN, CMTR2, ARHGAP18, PLCL1, TUSC2, DNAJB9, STK3, TSG101, KRT18, ETFA, WRN, ACO2, TXNDC11, FAM199X, HS6ST2, CAT, MAOA, ATP7A, CAPN2, DMXL1, APBB2, PRKAB1, SF3B5, SIPA1L1, NEDD9, AHCYL1, MRPL18, DLAT, FRMD4B, HACD3, FLNB, IGFBP2, FGD4, TTC39B, ABCD3, SLCO4C1, OGDH, PLXDC2, COPB1, ARG2, ATP5F1D, PTPRM, SEC61G, AARS1, ICOSLG, SYNE2, SND1, CKB, ZC3HAV1, COX7A2L, TBC1D32, PRRC2B, HPS5, AKAP11, RAPGEF2, TM4SF1, VCL, HIBCH, EDNRB, PSAP, KIF13B, ETFB, PKP4, UMAD1, MED1, SHLD2, ATP6V0D2, FBXO9, LIPA, SLCO2A1, ZNF222, GGCT, ATP5F1A, ZNF776, FIG4, PIK3C3, DAD1, VPS13D, CDH16, ATP5F1C, SYDE2, MFAP3L, STX3, CEP162, MBD5, WNK1, PXMP2, PLEKHA5, PCDH9, AFG3L2, NFS1, TMED7, CRYZ, ADAMTS9, MMAA, DYNC1H1, SNRNP200, GLG1, PPME1, EPAS1, EZR, ACAA1, PSMD11, STAM2, PALS1, GRWD1, PRKD1, MRPS22, THADA, SLC30A1, KIAA1217, FAR1, CROT, GLUD1, RPS10, STK33, HSPA8, SHANK2, AP1G1, VEPH1, NDUFA5, SLC2A13, NR3C2, RPRD1A, TMED5, FBXL5, ITGA6, SNX30, ITM2B, LAMP1, MPC2, JMJD1C, SUCLG1, MLEC, NBAS, CREB3L2, DCPH1, GALNT18, PLPP3, PTGR1, UBR4, SEPHS2, SALL1, ACSL1, ADGRA3, HSPB1, SEC61B, CLTC, EPHX1, LRP11, SNX29, GLRX, ALMS1, TMEM176B, LIFR, STARD8, MRPL32, GOLGA4, SGK2, AQP1, ZNF880, PHF3, ATG2B, MEGF9, BDH2, RALGAPA2, KDM4C, SEC31A, NDUFB9, ERBB4, ECPAS, ERBB2, PARD3, WDR11, RND3, TMX3, BICDL1, CRY1, MYO1B, PLEKHB2, STN1, MRPS35, RBM15B, ADNP2, ATP6AP1, ACADSB, ARHGEF12, MPP1, KANK1, RABL3, GADD45A, GBE1, MTMR6, ERP44, MTRR, SACK1B, ATP10D, TMED4, NCOA7, TMEM167B, NTRK2, ITGA1, CNOT2, FAT1, ALDH7A1, ASH1L, ALDH1A2, LARP1, POLR1F, AFF1, ADAR, SMARCAD1, STAT3, FOXO1, ERAP1, ELF2, IDH1, CCNH, DCAF8, STOML2, KCNE4, FLRT3, GOLGB1, ARHGEF38, INVS, MACF1, DST, SRGAP1, VWA8, RBM5, ZMYND8, PATJ, DDIT4, KIDINS220, DDAH1, BET1, TUFM, DAP, SLC41A3, RHOB, ENO1, SLC35A5, PDCD6IP, POLR2C, CNOT1, SOX6, PLRG1, WBP2, SLC60A1, MTFR1, MAPK1IP1L, TBC1D1, C1GALT1C1, NUMA1, NHSL1, MAN1A1, SRP72, TOM1L1, ZFP91, AKAP9, DOCK1, LPIN2, SLC15A2, GOT1, ALDH1A1, FNDC3A, B3GLCT, CBR4, CARMIL1, GABARAPL1, ATP11C, SH3RF1, PNP, COPG1, TMBIM4, NF1, MAT2A, FDX1, ABCB1, ATP6V0C, IST1, C2CD5, SGK1, IKZF2, DERA, SDHD, CTSA, ACVR1, LATS2, CPNE8, HGD, IDH2, SECISBP2, NCSTN, MAP3K7, TBC1D14

Column: pone.0307667.s002.xlsx-Sheet1-Unnamed_3; pone.0307667.s002.xlsx-Sheet1-Unnamed_5
Genes (26): SDHA, ATP5F1B, IDH2, AFG3L2, OXA1L, ETFB, IDH1, SUCLG1, OGDH, ETFA, ATP5F1C, ACO1, PMPCB, HSPA9, PDHA1, DLAT, COX7A2L, NDUFS2, TUFM, PHB1, ACO2, SDHB, UQCRC2, ACLY, HSPD1, ATP5F1A
